Paper: PMC11364769
Gene lists read by software from the paper's tables and supplementary files (Rummagene). Names were converted to human gene symbols, whatever the organism studied; row order is not kept.

Column: 41598_2024_71191_MOESM1_ESM.docx-1-id
Genes (323): AAAS ABCB6 ACSS1 ACSS2 ACTN3 ADH1A ADH1B ADH1C ADH4 ADH5 ADH6 ADH7 ADORA2B ADPGK AGL AGRN AK3 AK4 AKR1A1 ALDH1A3 ALDH1B1 ALDH2 ALDH3A1 ALDH3A2 ALDH3B1 ALDH3B2 ALDH7A1 ALDH9A1 ALDOA ALDOB ALDOC ALG1 ANG ANGPTL4 ANKZF1 ARNT ARPP19 ARTN AURKA B3GALT6 B3GAT1 B3GAT3 B3GNT3 B4GALT1 B4GALT2 B4GALT4 B4GALT7 BIK BPGM BPNT1 CACNA1H CAPN5 CASP6 CBFA2T3 CD44 CDK1 CENPA CHPF CHPF2 CHST1 CHST12 CHST2 CHST4 CHST6 CITED2 CLDN3 CLDN9 CLN6 COG2 COL5A1 COPB2 CTH CXCR4 CYB5A DCN DDIT4 DEPDC1 DHTKD1 DLAT DLD DPYSL4 DSC2 ECD EFNA3 EGFR EGLN3 EIF6 ELF3 ENO1 ENO2 ENO3 ENO4 ENTPD5 ERO1A ESRRB EXT1 EXT2 FAM162A FBP1 FBP2 FKBP4 FUT8 G6PC1 G6PC2 G6PD GAL3ST1 GALE GALK1 GALK2 GALM GAPDH GAPDHS GCK GCKR GCLC GFPT1 GFUS GLCE GLRX GMPPA GMPPB GNE GNPDA1 GNPDA2 GOT1 GOT2 GPC1 GPC3 GPC4 GPD1 GPI GPR87 GUSB GYS1 GYS2 HAX1 HDAC4 HDLBP HIF1A HK1 HK2 HK3 HKDC1 HMMR HOMER1 HS2ST1 HS6ST2 HSPA5 HTR2A IDH1 IDUA IER3 IGF1 IGFBP3 IL13RA1 INS INSR IRS2 ISG20 JMJD8 KDELR3 KIF20A KIF2A LCT LDHA LDHAL6A LDHAL6B LDHB LDHC LHPP LHX9 MDH1 MDH2 ME1 ME2 MED24 MERTK MET MIF MIOX MLXIPL MPI MXI1 MYOG NANP NASP NCOR1 NDC1 NDST3 NDUFV3 NSDHL NT5E NUP107 NUP133 NUP153 NUP155 NUP160 NUP188 NUP205 NUP210 NUP214 NUP35 NUP37 NUP42 NUP43 NUP50 NUP54 NUP58 NUP62 NUP85 NUP88 NUP93 NUP98 OGDH OGDHL OGT P2RX7 P4HA1 P4HA2 PAM PAXIP1 PC PCK1 PCK2 PDHA1 PDHA2 PDHB PDK3 PFKFB1 PFKFB2 PFKFB3 PFKFB4 PFKL PFKM PFKP PGAM1 PGAM2 PGAM4 PGK1 PGK2 PGM1 PGM2 PGM2L1 PGP PHKA2 PKLR PKM PKP2 PLOD1 PLOD2 PMM2 POLR3K POM121 POM121C PPARA PPARGC1A PPFIA4 PPIA PPP2CA PPP2CB PPP2R1A PPP2R1B PPP2R5D PRKAA1 PRKAA2 PRKACA PRKACB PRKACG PRKAG1 PRKAG2 PRKAG3 PRPS1 PRXL2C PSMC4 PYGB PYGL QSOX1 RAE1 RANBP2 RARS1 RBCK1 RPE RRAGD SAP30 SDC1 SDC2 SDC3 SDHC SEC13 SEH1L SLC16A3 SLC25A10 SLC25A13 SLC35A3 SLC37A4 SOD1 SOX9 SPAG4 SRD5A3 STAT3 STC1 STC2 STMN1 TALDO1 TFF3 TGFA TGFBI TIGAR TKTL1 TPBG TPI1 TPR TPST1 TREX1 TXN UGP2 VCAN VEGFA VLDLR XYLT2 ZBTB20 ZBTB7A ZNF292

Column: 41598_2024_71191_MOESM1_ESM.docx-2-gene
Genes (55): ADH1A ADH1B ALDH1B1 ALDH3B1 ALDOA ANG ANGPTL4 AURKA CAPN5 CBFA2T3 CDK1 CENPA CHST6 CLDN3 CLDN9 DEPDC1 ECD EIF6 ENO1 G6PD HK2 HK3 HTR2A IDUA IGF1 LCT LDHA LHPP ME1 ME2 MPI MXI1 NDST3 NUP155 NUP58 P4HA1 PFKFB3 PFKFB4 PFKM PGAM1 PGAM4 PGK1 PKM PLOD1 PPARGC1A PPFIA4 PRKACB PRKACG SEH1L SLC35A3 STC1 STC2 TFF3 UGP2 ZBTB20
